Paper: PMC3154943
Source: Rummagene, which extracts columns of genes from supplementary tables. Genes are given as human symbols even where the study used another organism, and not in the table's order.

Column: pone.0023381.s009.xls-Tabelle1-Gene_Symbol
Caption: efficacy, see Fig. S1; for a complete list of targeted genes and positives, see **Table S1**  Full list of genes that were targeted by esiRNA in the loss-of-function phenotypic screen. Table gives Gene Symbols, ENSEMBL IDs, esiRNA information and comments on screening results. Bold Gene Symbols correspond to current ENSEMBL IDs (GRCh37.p3, release 62), Gene Symbols in regular type may correspond to previous builds.(XLS)  Click here for additional data file
Genes (350): ACVR1B, MFAP4, CDX4, UXT, TPM1, PRKD1, CCND1, FZD3, EFNB1, AGXT2, FGF18, TBXT, TP63, AKR1A1, LFNG, HOXA9, THRAP3, ANTXR1, TCF7, ARG1, SYT11, BICC1, TLE5, CLSTN2, MIXL1, ABCC1, DYNC1H1, NES, BMPER, FAM120A, SMTN, WT1, PKP3, KALRN, ABR, PTCH1, SMAD5, PLPP3, AMOT, SEMA4G, SOCS2, VEGFC, PRKAG2, PSMF1, FOXN2, HTR2B, ZSWIM5, HAS2, COL2A1, CLDN6, CSNK2A1, ITM2C, SEMA3A, MLF1, TNFRSF19, GIMAP5, CXCL12, HEY2, RFXANK, NEUROG1, HEBP2, IFITM1, WDHD1, TLE4, RARG, ADD3, PTGR3, ADGRL2, APIP, HOXA1, FRMD4B, PDE9A, HGF, JAK1, ELK3, NTNG2, IGFBP4, FDFT1, FMOD, FSTL1, ZEB1, RAB15, LRRC8C, SOX8, ETV4, IRX2, SULF2, WNT11, PEG3, PROX1, DUSP6, TOB1, RASSF3, CITED2, PELI2, WNT7A, IDI1, GAS1, TCF7L1, BMP3, IKZF2, TBX3, HOXD10, DMRT3, CDX2, HOXD4, MAPK3, IGFBP5, LAPTM4A, RFTN2, HOXA7, MAPK11, TMEM50B, GSTM1, MYC, CLPB, UNC5B, SMARCD2, CELSR1, HOXC6, PRMT2IP, PTGIS, NEFM, ITGA8, IL17RD, WNT3A, TRIB2, CYP26A1, ZBTB7A, MET, SKAP2, FRZB, RARB, SALL4, MAGED2, PTPRG, NID2, MSX2, DOCK6, EMG1, PCGF6, TBX5, HAND1, SLC25A13, NKD1, ZNF581, CRB3, ROR2, ACTN1, PLAGL1, MEST, LRRC1, HOXB5, OSR1, SCT, ETS2, PDX1, FGF4, DNMT3B, SMC6, NTN4, SLAIN1, LAMC2, NUCLEOLIN, PAX3, MAGI1, RSPO3, CDH11, LAPTM4B, LAD1, TTR, ZFC3H1, CADM1, HOXC8, NREP, NAV1, NKX3-1, TLE1, HOXC10, GLI1, SFRP1, PNMA3, CITED1, ADAM19, DVL3, SIX1, SMARCA4, BAK1, FZD6, AFDN, SOX6, LSR, CA2, GLI3, COL8A2, EFNA1, SPRY1, HES3, HES1, NCOR2, POLR1H, WNT2B, TMX1, ARL5A, CA4, ZIC3, FZD1, FOXA2, ZIC5, DVL2, GPI, REV3L, GATA1, COL5A1, GPC3, CXCR4, SALL1, PALD1, PPP1R1A, MLLT3, NBL1, EPCAM, SNAI3, SERPINE2, BMP7, FGF3, DNMT3A, ALDH1A1, TLN2, FN1, RHBDL3, TANC2, SNAI1, GBX2, SFRP2, FGFRL1, PDGFRA, NOTCH2, CBX4, ADAMTS15, IRX3, EPHA4, TBX18, ZEB2, FZD10, TMEM132C, BCAR3, FMR1, HOXA3, CDX1, MSN, LRIG3, HEY1, RAN, RASSF7, RBP1, TBX6, TGIF1, SRF, TAX1BP3, ZIC2, KITLG, GREB1L, FZD7, DHCR7, HOXD13, HOXD1, LMX1A, CDH1, KRT8, WNT5A, PGF, LEF1, NRP2, EPHA2, RELL1, HEYL, EYA1, KDR, CD63, PCGF2, PTPRU, DUSP5, IGDCC4, COBL, BLNK, EBF3, RGN, NFATC4, PGGHG, TNC, EIF4G1, HOXA5, PTGFRN, ID3, VCAN, BCL9L, SLIT3, ADGRG5, SCUBE1, FGF9, HES6, IFITM2, SLC2A3, NT5DC2, TGFB2, KSR1, GRK2, LSS, MCF2L, HSPG2, SNAI2, ARRDC4, FZD8, ABCA1, AXIN2, PITPNA, TMPRSS2, BAG1, SKI, PXMP4, PTPRA, DMRT2, ENC1, GREB1, NNAT, PEA15, FGF19, CAPN6, GAD1, FST, CYP26B1, HDAC7, TYRO3, LIN28A, NIN, DKK1, LIMCH1, SHROOM3, SLC19A1, MEOX1, SLIT2, GDF11, SMAD3, EMB, PKNOX2, BMP4, BOK, DLX5, GLI2

Column: pone.0023381.s009.xls-Tabelle1-GeneID
Genes (354): POLR1H, TBX6, FMOD, BMP3, RARG, NT5DC2, HES3, GBX2, KDR, DVL2, PITPNA, PTCH1, TBX18, PTGR3, CITED2, HTR2B, SOX8, CSNK2A1, HOXA7, ANTXR1, FGF18, PRMT2IP, CDX2, FZD10, ADAM19, CRB3, CDH1, ZFC3H1, RBP1, RHBDL3, PLPP3, MAPK3, PRKAG2, CYP26A1, RGN, NKX3-1, MLLT3, EPHA4, PTPRU, BOK, HOXC6, IRX3, WT1, SNAI1, TYRO3, BICC1, CA2, FZD6, GPC3, TTR, TCF7L1, FOXN2, SPRY1, NCOR2, ARRDC4, NES, SOX6, DMRT3, GIMAP5, FAM120A, ADAMTS15, VCAN, DNMT3B, MEST, DUSP5, MFAP4, HOXB5, FOXA2, TNFRSF19, BLNK, GAS1, ALDH1A1, EFNA1, CDX1, AXIN2, PPP1R1A, TMEM50B, FZD1, GLI3, ACTN1, ID3, ZNF581, SEMA3A, MAPK11, CXCL12, MAGED2, NOTCH2, NTN4, CADM1, RAB15, CAPN6, PTGFRN, BMPER, PTPRA, IFITM1, CDH11, KALRN, FRZB, TGIF1, SLAIN1, RAN, DOCK6, TLE4, ZEB2, NIN, FZD8, HMGCS1, SKI, MEOX1, ITM2C, UXT, NFATC4, SALL1, ARG1, ELK3, SMTN, NKD1, SFRP2, ETV4, LRIG3, SHROOM3, HOXA3, PEA15, DUSP6, GATA1, ENC1, COL8A2, CLSTN2, HES6, SMAD3, FGF3, CXCR4, SLC19A1, ZIC2, NUCLEOLIN, ABR, NID2, LAPTM4B, ZEB1, GLI1, CITED1, SNAI2, PELI2, SCT, JAK1, AFDN, MOK, LIN28A, NEUROG1, VEGFC, SULF2, PDE9A, KSR1, PDGFRA, IGFBP4, GRK2, RARB, SMARCD2, FZD3, TRIB2, NEFM, SEMA4G, MET, SFRP1, HOXC8, TMX1, ARL5A, TLE1, EPHA2, DMRT2, RASSF3, RELL1, HES1, SRF, CXADR, ADD3, FN1, LSR, PGGHG, EMB, IRX2, CRABP2, BCAR3, SALL4, FMR1, GAD1, THRAP3, HEBP2, HOXA5, BAK1, DVL3, CLPB, CA4, PRKD1, HAS2, SSBP3, DVL1, DKK1, SNAI3, FGF4, CD63, WDHD1, FGFRL1, LMX1A, ABCA1, ROR2, WNT3A, PAX3, DHCR7, HAND1, HOXD10, IFITM2, LRRC8C, LSS, WNT7A, SMARCA4, DYNC1H1, REV3L, CLDN6, MAGI1, EBF3, TOB1, BCL9L, SOCS2, WNT5A, HGF, TBXT, SYT11, TMEM132C, HOXD4, MIXL1, GREB1L, RFTN2, EIF4G1, PSMF1, ZIC5, NNAT, SKAP2, TP63, LFNG, ACVR1B, RFXANK, HOXA1, ZYX, GPI, HOXC10, IDI1, TLE5, AMOT, TANC2, EPCAM, BAG1, IGFBP5, LEF1, PKP3, SCUBE1, PLAGL1, SLIT3, FSTL1, MCF2L, PCGF6, LAPTM4A, LAD1, FRMD4B, WNT2B, CCND1, TBX3, GSTM1, DNMT3A, IL17RD, IGDCC4, HEY1, OSR1, HEY2, SMC6, FGF9, NRP2, SMAD5, EYA1, ITGA8, SLC2A3, MYC, MSX2, GDF11, FZD7, TPM1, FST, APIP, PROX1, AGXT2, HOXA9, EFNB1, CDX4, ETS2, PXMP4, NAV1, KRT8, PGF, MSN, PKNOX2, TLN2, SERPINE2, NREP, BMP4, ADGRL2, CYP26B1, ZSWIM5, CELSR1, GREB1, GLI2, TBX5, SIX1, COL2A1, ZBTB7A, ADGRG5, TMPRSS2, HOXD1, BMP7, AKR1A1, PDX1, TCF7, WNT11, CBX4, ABCC1, SLIT2, UNC5B, RSPO3, PNMA3, NTNG2, TNC, PEG3, KITLG, PALD1, LAMC2, LIMCH1, MLF1, COBL, HDAC7, LRRC1, EMG1, TGFB2, IKZF2, FGF19, DLX5, PTGIS, HEYL, COL5A1, PTPRG, SLC25A13, HOXD13, ZIC3, RASSF7, FDFT1, HSPG2
